Gene lists read by software from the paper's tables and supplementary files (Rummagene). Names were converted to human gene symbols, whatever the organism studied; row order is not kept.

Genes (31): ADAMTS16, AGK, CIT, COL1A1, CYP17A1, CYP19A1, CYP3A4, DAB1, EDN1, GCLC, HTR2A, LILRA3, MARCO, MLH1, MMP1, MPPED1, MSR1, NPAP1, PGR, RBMS1, RNASEH2B, SERPINA5, SORCS1, SYN3, TERT, TLR4, TRPS1, UMOD, UNC13A, WDHD1, WDR54
Column: BJU-135-192.nxml-Table_A1-Associated_gene

Paper: PMC11745988
